Gene lists read by software from the paper's tables and supplementary files (Rummagene). Names were converted to human gene symbols, whatever the organism studied; row order is not kept.

Genes (11): HLA-A HLA-B HLA-C HLA-DPA1 HLA-DPB1 HLA-DQA1 HLA-DQB1 HLA-DRB1 HLA-DRB3 HLA-DRB4 HLA-DRB5
Column: Supplemental_table_S1-11.xlsx-Table_S1-Unnamed_1

Genes (15): KIR2DL1 KIR2DL2 KIR2DL3 KIR2DL4 KIR2DL5A KIR2DL5B KIR2DS1 KIR2DS2 KIR2DS3 KIR2DS4 KIR2DS5 KIR3DL1 KIR3DL2 KIR3DL3 KIR3DS1
Column: Supplemental_table_S1-11.xlsx-Table_S4-Unnamed_1; Supplemental_table_S1-11.xlsx-Table_S4-Unnamed_7

Genes (6): KIR2DL1 KIR2DL3 KIR2DS4 KIR3DL1 KIR3DL2 KIR3DS1
Column: Supplemental_table_S1-11.xlsx-Table_S5-Unnamed_1

Genes (12): KIR2DL1 KIR2DL2 KIR2DL3 KIR2DL4 KIR2DL5A KIR2DL5B KIR2DS1 KIR2DS2 KIR2DS4 KIR3DL1 KIR3DL2 KIR3DL3
Column: Supplemental_table_S1-11.xlsx-Table_S6-Unnamed_1

Genes (37): HFE HLA-A HLA-B HLA-C HLA-DMA HLA-DMB HLA-DOA HLA-DOB HLA-DPA1 HLA-DPB1 HLA-DQA1 HLA-DQA2 HLA-DQB1 HLA-DRA HLA-DRB1 HLA-E HLA-F HLA-G KIR2DL1 KIR2DL2 KIR2DL3 KIR2DL4 KIR2DL5A KIR2DL5B KIR2DS1 KIR2DS2 KIR2DS3 KIR2DS4 KIR2DS5 KIR3DL1 KIR3DL2 KIR3DL3 KIR3DS1 MICA MICB TAP1 TAP2
Column: Supplemental_table_S1-11.xlsx-Table_S7-Table_S7_Annotated_gene_and_allele_summaries

Paper: PMC11610593
